Paper: PMC5622537 (part 2 of 2)
Gene lists read by software from the paper's tables and supplementary files (Rummagene). Names were converted to human gene symbols, whatever the organism studied; row order is not kept.

Column: Table3.XLSX-dnCNV_n-symbol
Caption: STRING network considering as input each of the six ASD gene lists (SFARIhn0, dnCNVnn0, dnCNV**3**)  Click here for additional data file
Genes (306): ABCC9 ACTB ACTR3 ACTR3B ADD1 ADGRL2 AHSP AKT1 APBA2 APP ARHGEF7 AUTS2 AXIN1 BAIAP2 BCL2L1 BCL7B BLID CABP1 CACNA1D CACNA1F CACNA1H CACNA1S CACNG3 CACNG8 CADPS2 CALB2 CALM1 CAMK2B CAMK2G CAMKK2 CAV1 CBL CCND1 CDC42 CDH1 CFAP74 CFTR CHAT CHRNA2 CHRNA3 CHRNA4 CHRNA5 CHRNA6 CHRNB1 CHRNB2 CHRNB3 CHRNB4 CHRNE CIT CLCN2 COX6A1 CPLX3 CREBBP CRKL CSF2RA CSK CSNK1D CTBP1 CTNNB1 CTNND2 CYB5R3 DGCR8 DHODH DLG1 DLG3 DLGAP1 DLGAP2 DMRT3 DNAJC5 DNM1 DNM2 DOC2A DYNLL1 E2F1 EEF1A2 ELN EP300 EPB41L1 FBXL20 FHL2 FIG4 FKBP6 FLNC FOS FOXP1 FOXP2 FOXP4 FTSJ1 FYN GABARAPL1 GABARAPL2 GABRA2 GABRA4 GABRA5 GABRB1 GABRB2 GABRD GABRG2 GAK GATA1 GCC2 GDI1 GMEB2 GNG13 GPHN GPM6B GRB2 GRK5 HBA1 HBA2 HBB HBD HBE1 HBG2 HBQ1 HCN2 HCN4 HDAC1 HDAC3 HEATR4 HEATR6 HGS HRAS HSP90AA1 HSPB7 HSPB8 HTT ID1 IL2RA IL3RA INA INS ITGA2B ITPR1 JAK2 JUN KAT2B KCND2 KCNJ11 KCNJ2 KCNJ8 KHDRBS1 KLF13 LCK LDHB LEP LIMK1 LOX LRRC4 LRTOMT LZTR1 MAFG MALL MAPK11 MAPK12 MAPK14 MAPK3 MAPK8 MAPK8IP2 MAPT MBP MDM2 MED15 MED31 MEF2A MEF2C MIOX MKRN3 MN1 MTMR2 MVP NCK2 NCOA6 NCOR1 NCOR2 NDN NECAB3 NEFH NEFM NGF NKX2-6 NLGN2 NLGN4X NOTCH1 NOTCH3 NPLOC4 NRXN1 NRXN2 NSF OPRL1 P2RX4 PAK2 PALM PDE6G PIK3CA PLA2G1B PML PPP1R3A PRKACA PRKACB PRKACG PRKCZ PRKG1 PRKN PRKX PSEN1 PTEN PTK2 PTK2B PTPN11 PTPRZ1 PXN RAB5A RAC3 RAF1 RAP1A RBBP4 RELCH RGS12 RGS19 RHOA RHOB RHOF RHOT2 RNF126 RPLP0 RSPH1 RTN4R SBF1 SCN2A SCN5A SERPINB8 SERPIND1 SF3B3 SFPQ SH3PXD2B SHANK2 SHC1 SIN3A SLC35A2 SLC5A7 SLC6A1 SLC6A13 SLC6A3 SMAD3 SMAD4 SMARCA2 SNAP23 SNAP25 SNAP29 SNCA SND1 SNTA1 SORL1 SOS1 SOS2 SP4 SPTAN1 SRC STAT1 STAT3 STUB1 STX10 STX1A STX3 STX4 STX6 STXBP1 SUV39H1 SYK SYNGAP1 SYNGR1 SYP SYT7 TAMALIN TANGO6 TBL2 TBX1 TECPR1 TES TESC TESK2 TGFB1 TJP1 TNRC6B TP53 TP73 TPD52L2 TRAK2 TRAPPC11 TSGA10 UBB UBE2I UBE2L3 ULK1 UNC13A UNC13B VAC14 VAMP2 VAMP3 VTI1A WAS ZDHHC13 ZDHHC17 ZDHHC8 ZNF483

Column: Table3.XLSX-dnCNV_3s-symbol
Caption: STRING network considering as input each of the six ASD gene lists (SFARIhn0, dnCNVnn0, dnCNV**3**)  Click here for additional data file
Genes (515): ABCC12 ABCC3 ABCC6 ACTB ACTG1 ACTL6A ACTL6B ACTR5 ACTR8 ACVR2A ACVR2B ADAMTS8 ADGRL2 AFG2A AFG2B AKT1 ALDH1A1 ALDH1A2 ALDOA ALYREF AMFR ANKRD52 AOX1 AP4M1 APLP2 APOA2 APOF ARHGAP11B ARHGAP9 ARHGDIA ARID1B ARL13A ARL16 ARVCF ASF1A ASIC2 ASPSCR1 ATAD2B ATL1 ATP23 ATP5F1B ATP6AP1 AWAT2 B3GAT3 B4GALNT1 BAHCC1 BANF1 BARX2 BAZ1B BAZ2A BCCIP BCL7B BCL9 BCO1 BHLHE22 BLOC1S1 BMAL1 BOLA2 BOLA2B BOLA3 BPNT2 BPTF BSG BUD23 C11orf68 CAVIN2 CBLL1 CBLN1 CBLN3 CD63 CDC42 CDC42BPB CDCP1 CDIPT CDK2 CDK4 CELSR1 CERK CETP CHD1L CHD2 CHKB CHRFAM7A CLDN5 CNPY2 COG6 COLGALT1 COMT COQ10A COQ7 COQ8A COQ8B CORO1A CPT1B CPT1C CRKL CS CSNK1D CTDSP2 CUTA CUTC CYP26A1 CYP27B1 CYP7B1 DCXR DDHD2 DDIT3 DERL1 DERL2 DERL3 DGCR2 DGCR6 DGCR6L DGCR8 DGKA DLGAP2 DMRT1 DMRT3 DNAJC2 DNAJC21 DNAJC30 DNM1 DNM2 DOC2A DOCK6 DOCK8 DOCK9 DTX3 EID3 EIF4H ELN EMB EMD EP400 EPS8L2 ERBB2 ERBB3 ESR1 ESS2 ETS1 ETV7 EYA1 EYA2 EYA4 F2R FAAP100 FAAP20 FAF2 FAM20B FAM50A FAN1 FANCI FASN FBXL20 FCRL4 FCRL5 FEZF2 FKBP1B FKBP6 FLNA FLRT3 FOS FOXD4 FSCN2 FZD9 G6PD GABRA5 GATD3 GDF11 GDI1 GDI2 GLI1 GLRX3 GLS2 GLUD1 GPM6B GPR143 GRID2 GTF2IRD1 H2BC5 H3-3B HBE1 HDAC1 HDAC10 HDAC3 HDAC8 HERC2 HGS HIRA HIRIP3 HOXB6 HSD17B6 HSP90AA1 HSP90AB1 HSP90B1 HUS1 IGBP1 IGFBP2 IL23A IL33R IMPA2 INA INHBE INO80B ITGA7 KANK1 KAT2B KCNH8 KCNV2 KCTD13 KCTD20 KIAA0319L KIFC1 KLF13 KLHL22 KMT2C KMT2D KMT2E KXD1 L3MBTL1 LAGE3 LGALS4 LIMK1 LMF2 LOX LRAT LRIG3 LRP1 LRTOMT LZTR1 MACROD2 MAFG MAG MAGEL2 MANF MAP2K3 MAPK11 MAPK12 MAPK14 MAPK3 MAPK8IP2 MAPKAP1 MAZ MBD4 MBD6 MBP MED15 METTL27 MIOX MIP MITF MKRN3 MLC1 MLX MLXIPL MMP1 MMP19 MOV10L1 MPDZ MRPL12 MSX1 MTMR10 MTMR2 MVP MYL12B MYL6 MYO1A MYO1C NAB2 NABP2 NACA NCAPH2 NCOR1 NDN NEFH NEFM NEMP1 NFRKB NIP7 NIPA1 NIPA2 NKX2-6 NLGN1 NLGN4X NOMO3 NOTCH1 NOTCH3 NOTUM NPAP1 NPB NPLOC4 NRXN1 NTSR2 NXPH1 NXPH4 OCA2 OPCML OR10P1 OR6C4 OS9 OTOA OTOG P4HA1 P4HA2 P4HA3 P4HB PA2G4 PAK4 PAN2 PANX1 PANX2 PARP9 PDE6G PDE9A PDZK1 PGLS PHF1 PICK1 PIK3R5 PIKFYVE PIM3 PIP4K2C PIWIL4 PJA1 PKNOX1 PLAA PLCB1 PLCB2 PLCD1 PLCD4 PLCZ1 PLXNB2 PNKD PNPLA4 POGLUT2 POLE3 POTEB PPFIA1 PPFIA3 PPP1R27 PPP4C PPP6R1 PRB2 PRB4 PRDM10 PRIM1 PRKAB2 PRPF31 PRRT2 PSMC2 PTEN PTGES3 PTPN4 PUM3 PYCR1 PYM1 R3HDM2 RAB5A RAB5B RAB9B RAC2 RAC3 RBL2 RDH10 RDH14 RDH16 RDH5 RETSAT RFC2 RFC3 RFC4 RFNG RFX3 RHOA RHOB RIDA RIN2 RIN3 RIPPLY3 RLBP1 RNASE1 RNF41 RNH1 RPE65 RPL10 RPL19 RPL41 RSPH1 RTN4 RTN4R SAFB SATB2 SBF1 SCD5 SCO2 SDR9C7 SEL1L SEL1L2 SELENOM SELENON SELENOO SELENOS SELENOT SEMA4B SEMA4G SEPSECS SERPIND1 SHANK2 SHMT2 SIGLEC1 SIRT7 SLC10A3 SLC12A1 SLC15A2 SLC16A1 SLC16A3 SLC16A7 SLC16A8 SLC24A4 SLC24A5 SLC25A10 SLC25A20 SLC26A5 SLC30A3 SLC39A11 SLC39A3 SLC39A5 SLC45A2 SLC51A SLC51B SLC7A4 SLC9A3 SMAD3 SMARCA1 SMARCA2 SMARCA5 SNAP29 SNX9 SOD2 SPAG16 SPN SPRY1 SQOR SRC SRPRB ST13 ST14 STAT2 STAT6 STK32C STK38 STX1A STXBP1 SUOX SUPT16H SYNGAP1 SYNJ2 SYT13 SYVN1 TAC3 TAC4 TAOK2 TAOK3 TBC1D22A TBL2 TBX1 TDRD1 TESK1 TESK2 TFRC THAP1 THAP11 THAP12 THAP7 TIMELESS TIMP1 TP53 TRABD TRMT10B TRMT10C TRMT112 TRMT2A TRPM1 TSGA10 TSKS TSPO TSSK2 TTN TUBGCP6 TXNRD2 TYMP UBE2G2 UBL4A UBQLN1 UFD1 UNC13A UNC13B USP6NL VCL VCP VCPIP1 WDR26 WDR4 XPNPEP2 XYLT1 YARS1 YOD1 YPEL3 ZBED4 ZDHHC8 ZMYM1 ZMYM5 ZNF569 ZNG1A ZNRD2

Column: Table3.XLSX-rCNV-symbol
Caption: STRING network considering as input each of the six ASD gene lists (SFARIhn0, dnCNVnn0, dnCNV**3**)  Click here for additional data file
Genes (437): ACACB ACOT13 ACP1 ACP2 ADAMTS2 ADCY7 ADD1 ADGRL2 AGAP1 AGR2 AGR3 AGT AGTR2 AIPL1 AIRE ALCAM ALDH1A3 AMIGO1 ANKFN1 ANKS1B ANXA7 AP2A1 APOB APOH ARHGAP10 ARHGAP6 ARHGEF26 ARHGEF7 ARID1A ARMC1 ASB7 ASS1 ATP2C2 ATRNL1 B3GAT1 BCAN BHLHA15 BMERB1 BSG BTG3 BTRC CA2 CA6 CAMK2B CAMKMT CAMTA1 CAND2 CAP2 CAPG CAPZA1 CBL CBLB CBLL1 CCP110 CCR7 CD2 CD4 CD40LG CD5 CD6 CD69 CDH17 CDH6 CDHR2 CDIN1 CEP164 CEP76 CEP97 CHD2 CHEK1 CHN2 CHPF CHPF2 CHRNA2 CHRNA3 CHRNA4 CHRNA5 CHRNA6 CHRNA9 CHRNB1 CHRNB2 CHRNB3 CHRNB4 CHRNE CHST10 CHST11 CHST13 CHST15 CHST3 CHST7 CHST8 CHSY1 CHSY3 CIROZ CLTRN CMIP CNGB1 CPEB2 CPEB4 CPPED1 CRIM1 CRLS1 CSGALNACT2 CSNK1D CSPG4 CST1 CST2 CTDNEP1 CTDP1 CTF1 CTLA4 CTNNB1 CUL1 CUL5 CXCL13 CYP24A1 DCDC1 DCDC2 DCT DCUN1D4 DDHD2 DDT DENND2B DHTKD1 DHX35 DIPK2A DKK1 DLAT DLGAP1 DLGAP2 DMXL1 DNAAF4 DNAH1 DNAH14 DOCK4 DPH6 DSC3 DSCAM DSCAML1 DSG3 DSP DYNC1LI1 EHHADH ELMO3 ELMOD1 ELMOD2 ELMOD3 ENPP6 EPHA1 EPHA6 EPHA8 EPN1 EPS15 ERBB4 EVC EVC2 EYS F7 FAM161B FANCM FAT1 FBXL20 FBXL7 FBXO42 FEZ2 FGFR3 FMN1 FNBP4 FOXN1 FYN GABRR1 GABRR2 GAL GALC GALNT9 GBGT1 GCFC2 GDI1 GHR GLRA1 GLRA2 GLRB GNA12 GORAB GPC1 GPC6 GPM6B GPR180 GRB2 GRM7 GRM8 HMGN1 HSP90AA1 HYKK ICAM1 IKZF2 IKZF5 IL2RA IMMP1L IMPA2 INA JAK2 JUP KCNV2 KDR KIAA0319 KIAA0753 KIF24 KLHL1 KLHL27 KLK4 KMT2C LACTB2 LATS2 LEP LGALS1 LGALS3 LRFN4 LRP8 LRRC30 LRRK1 LRTOMT LYPD3 MAP3K13 MAP9 MAST2 MBTPS1 MDH1B MDM2 MEAK7 MGARP MINPP1 MIS18A MIS18BP1 MMP20 MOB3A MOB3B MOB3C MPHOSPH6 MPPED2 MSX2 MTNR1A MTPN MTUS1 MYLK MYOC MYT1 NAA50 NCAN NDUFS4 NEFH NEFM NEK11 NFAM1 NFKBIA NLGN4X NMNAT2 NPHP4 NSG1 NTSR1 OBI1 OLFM4 OR4C12 OR9K2 PAIP2B PAPLN PCDH18 PCK2 PCNA PCOLCE PCOLCE2 PCTP PDE3A PDE6A PDHX PDZK1 PFKP PGM2 PGM5 PGS1 PHLPP1 PIBF1 PINX1 PITRM1 PKP3 PLCG1 PLEKHO1 PNLIPRP3 PPARGC1B PPP1R12A PPP2R2D PPP3CB PPP4R4 PPP6R3 PRKACB PRKCA PRMT2 PRPS1L1 PRSS12 PTGIS PTPN13 R3HDM1 RAB39A RALYL RANBP3L RAPGEF4 RBM17 RC3H1 RCBTB1 RCL1 REPS2 RGS7 RHOA RHOG RHOT1 RNF121 RNF180 RNF185 RNF213 ROBO1 RPA1 RPGR RPGRIP1 RTN2 RTN4RL1 S1PR1 S1PR3 S1PR5 SACK1H SCARB2 SDCBP SEM1 SERPINC1 SETDB2 SETMAR SH3BGRL SH3KBP1 SH3YL1 SHANK2 SHARPIN SHISA6 SHKBP1 SHOC2 SLC15A1 SLC15A3 SLC16A1 SLC16A3 SLC16A8 SLC18A1 SLC18B1 SLC1A1 SLC22A9 SLC25A17 SLC26A6 SLC35B3 SLC5A4 SLC7A9 SLC9A3 SLTM SMURF1 SMYD4 SNX13 SOCS3 SOCS6 SOD1 SOD2 SORBS2 SOS1 SOS2 SPAG16 SPAG17 SPAG6 SPG21 SPRYD7 SRC SREBF1 SS18 ST13 ST18 STARD4 STAT1 STK32B STX1A STX1B STXBP5L SUCLG2 SYK SYNGAP1 TACC3 TBC1D22A TDP2 TECPR1 TERB2 THRB TJP2 TMEM132D TMEM252 TP73 TRAPPC11 TRPM3 TSHZ2 TSN TSPO TSSK1B TSSK2 TTN TUBA4A TUBB2A TUBB2B UACA UBE2H UBE2L3 UBE2M UBIAD1 UGT2B11 UGT2B28 UGT2B4 UNC5C UNG VAV2 VCAN VPS45 WDR72 WNT11 XPO6 YAP1 YES1 YKT6 ZAP70 ZBTB18 ZC3HAV1 ZNF385B ZNF467 ZNF674 ZNF692 ZNF83 ZRANB3

Column: Table3.XLSX-dMUT-symbol
Caption: STRING network considering as input each of the six ASD gene lists (SFARIhn0, dnCNVnn0, dnCNV**3**)  Click here for additional data file
Genes (89): ADAM33 ADGRL2 ADNP AHSG AMN APH1A ARID1B ASAH2 BLZF1 BTN1A1 CBX5 CDC42BPB CDCA7L CHD8 CNOT3 CUBN CUL3 CUX1 DLGAP1 DLGAP2 DNAH14 DNAH5 DNAL1 DYRK4 FAM8A1 FOXP1 GARIN6 GNE ICA1 IL38 IQGAP2 ITGA5 KATNAL2 KATNB1 KMT2C LRTOMT MECOM MIF4GD MKLN1 MPHOSPH8 MTMR12 NAPRT NFATC4 NMRK1 NMRK2 PDCD1 PHF11 PLXNB1 POGZ PPM1D PPP1R15B PPP1R27 PRDM16 PRPF39 PSIP1 QRICH1 RAB2A RELN RNF38 RPS6KA3 SCN2A SCP2 SEMA4G SETBP1 SETD2 SHANK2 SHARPIN SLC5A11 SLC7A7 SPP2 ST3GAL6 SUCLA2 SVIL SYVN1 TAS1R1 TAS1R2 TBC1D20 TBX18 TCF3 TRPM5 TSSC4 TYSND1 XDH ZBTB14 ZC3H6 ZMYM3 ZMYM4 ZMYM6 ZNF292

Column: Table3.XLSX-mMUT-symbol
Caption: STRING network considering as input each of the six ASD gene lists (SFARIhn0, dnCNVnn0, dnCNV**3**)  Click here for additional data file
Genes (501): A2M ABCA12 ABCA2 ABI3 ABI3BP ABR ACP1 ACP2 ACTA1 ADAMTSL2 ADCY5 ADGRV1 AGT AKT1 ALOXE3 AMY2B ANK3 ANKS1A ANLN ANTXR1 APOC3 APP AR ARHGAP45 ARHGDIB ARHGDIG ARHGEF10L ARHGEF11 ARHGEF12 ARHGEF16 ARHGEF17 ARHGEF18 ARHGEF2 ARHGEF3 ARHGEF4 ARHGEF6 ARHGEF7 ASB1 ASB4 ATP2B4 BHLHE22 BMP1 BRCA2 C1QBP C3 CAB39 CACNA1D CAPN10 CAPN7 CAPRIN2 CBL CCDC14 CCDC141 CCDC40 CCDC8 CD151 CD248 CD72 CDC42 CDH15 CDH23 CDH5 CEP350 CERS6 CFAP251 CFAP263 CFAP70 CFB CHD1 CHD2 CHD3 CHD6 CHD7 CHD8 CHEK2 CIB2 CISH CLXN CNMD CNOT1 CNOT4 CNST COG4 COL12A1 COPS6 CSMD1 CTNNB1 CUL1 CUL5 CWF19L1 DAB2 DAG1 DBR1 DCLK2 DCLK3 DDR2 DDX20 DENR DEPDC7 DGCR2 DGCR8 DICER1 DISC1 DLG1 DLG5 DMRT1 DNAH14 DNAH17 DNAH5 DNAH8 DNAH9 DNAI2 DNAJB9 DNAL1 DNALI1 DNM2 DUSP3 DXO EBAG9 ECT2 EFR3A EHD2 EIF2B5 EIF2D ELK1 EMC4 EMILIN1 EPHA8 EPS8 ERBB2 ESR1 ESS2 ETV7 FAT1 FBH1 FBXL6 FBXO10 FBXW9 FEZF2 FGD1 FGD2 FGD3 FGD4 FHL2 FN1 FNBP1L FOXJ1 FRYL GABRA5 GABRD GAK GDI2 GJA1 GJB1 GJB6 GLMN GNAS GOLGA3 GRB2 GRM7 GSAP GSE1 GTF2IRD1 GTSF1 HBE1 HDAC1 HDAC3 HDLBP HENMT1 HNRNPF HOMER3 HTATIP2 IFT54 IKBIP IL20RB INCENP INPP5B INS IQGAP1 IQGAP3 IRF2BPL ITFG1 ITSN2 IWS1 JMJD1C JUP KALRN KANK1 KANSL1 KANSL2 KAT2B KAT8 KCNS1 KDM1A KIF19 KIRREL2 KIRREL3 KLKB1 KMT2A KMT5A KMT5B L3MBTL1 LAMA1 LAMA2 LAMA3 LAMB1 LAMB2 LAMB3 LAMC1 LAMC2 LAMC3 LLGL1 LRP1 LRRC66 LTBP1 LTBP3 LTBP4 MADD MAP4 MAPK14 MAPRE3 MCAM MCF2 MCRS1 MDN1 MEF2C METTL6 MKI67 MMP1 MMP8 MOB4 MPDZ MRM3 MRTFB MST1R MTMR14 MTMR2 MTMR7 MTMR8 MTMR9 MUC16 MYB MYBBP1A MYH10 MYH9 MYOF NAA20 NAA40 NAA60 NACA NAV2 NAXD NAXE NCAPD2 NET1 NF1 NIPAL4 NISCH NLGN1 NLRX1 NOTCH3 NPFFR2 NR0B2 NR2F1 NR4A2 NRXN1 NRXN2 NSUN2 NSUN7 OBSCN OBSL1 OPRL1 OR10Z1 OR11L1 OR5AC2 OXNAD1 PACS2 PADI4 PAEP PATJ PCDH15 PCNX1 PDIA6 PDZD7 PDZK1 PER1 PHACTR1 PHF19 PHF20 PI4K2B PIK3C2B PITPNM3 PIWIL4 PKNOX2 PLCD4 PLEKHA8 PLEKHG5 PLOD2 PLOD3 PLXDC1 PLXNB2 PNPLA7 POLQ PPP2R1B PRCP PRKACA PRKACB PRKACG PRKCA PRKCB PRMT5 PRMT9 PSEN1 PSIP1 PTEN PTGES PTGR1 PTK2 PTK7 PTPRK RAB5A RAC2 RAC3 RASD2 RASGRF2 REEP3 REST RFX2 RFX8 RGS21 RGS22 RHOA RHOB RHOBTB1 RHOD RHOF RHOG RHOJ RHOT1 RHOT2 RHOU RHOV RIC1 RNF123 RNPEP ROCK2 ROS1 RPUSD4 RTF1 RTN4RL1 RUVBL1 RYR1 SBF1 SBSN SCARB2 SCN1A SCRIB SEMA4G SEMA5A SESN2 SETD1A SETD2 SETD7 SETDB1 SFPQ SGSM3 SH2D3C SIGLEC6 SKIC2 SLC17A3 SLC19A2 SLC19A3 SLC22A9 SLC26A5 SLC2A9 SLC30A2 SLC30A3 SLC30A5 SLC39A1 SLC39A11 SLC39A12 SLC39A13 SLC39A2 SLC39A3 SLC39A4 SLC39A5 SLC39A6 SLC39A7 SLC39A8 SLC4A7 SLC6A1 SLC6A12 SLC6A13 SLC6A3 SMAD3 SMAD4 SMARCC1 SMC3 SMCHD1 SNRK SOS1 SOS2 SOX5 SP7 SPAG16 SPAG17 SPAG6 SRBD1 SRC SRF SRGAP3 SRPRA SSRP1 ST3GAL3 STAT2 STIL STK36 STXBP1 STXBP3 SUMO1 SUPT16H SUPT5H SUPT6H SV2B SYNE1 SYNJ2 SYS1 TAGLN TANC1 TANC2 TARBP2 TAS2R10 TAS2R3 TAS2R50 TBL1XR1 TCF7L1 TDRD1 TECTA TET1 TGFB1 TGM3 THOC3 TIAM1 TIAM2 TIPIN TJAP1 TMPRSS2 TMPRSS7 TNKS TNS3 TOP1 TOPORS TP53 TP53BP1 TPK1 TRAF7 TRIO TRMT10B TRMT10C TRO TROAP TRPM7 TRRAP TSC2 TSPAN1 TSR2 TTN TUBA1A UBAC1 UBC UBE2I UBE3C UGGT1 UIMC1 USH1C USH2A USP46 UTRN VAV2 VAV3 VPS39 VWCE WBP1L WDR4 WDR5 WHRN XIRP1 XPO5 XRN1 YJEFN3 YTHDC2 ZDHHC23 ZFP69 ZKSCAN5 ZMYM1 ZMYM5 ZNF335 ZNF420 ZNF451 ZNF638 ZNF804A

Column: Table3.XLSX-SFARIh-symbol
Caption: STRING network considering as input each of the six ASD gene lists (SFARIhn0, dnCNVnn0, dnCNV**3**)  Click here for additional data file
Genes (308): ACHE ACSL4 ADA ADGRL2 ADNP ADSL AHI1 AKAP9 AKT1 AMPD1 ANK2 ANK3 ANKRD11 ANXA1 APH1A APLP2 APP ARID1B ARX ASH1L ASH2L ATP2B2 AUTS2 BCKDHA BCKDK BCL11A BRAF CACNA1D CACNA1F CACNA1H CACNA1S CACNA2D1 CACNA2D3 CACNA2D4 CACNB1 CACNB2 CACNB3 CACNB4 CACNG1 CACNG3 CACNG6 CACNG8 CADPS2 CAMK2B CAMK2G CATSPERD CBX1 CBX5 CC2D1A CCDC141 CCT4 CDC42BPB CDH2 CDKL5 CGNL1 CHD2 CHD7 CHD8 CHKB CHL1 CIB2 CNTN1 CNTN2 CNTN3 CNTN4 CNTN5 CNTN6 CNTNAP1 CNTNAP2 CNTNAP3 CNTNAP4 CNTNAP5 CPLANE1 CPT1B CPT1C CTBP1 CTCF CTNNB1 CTNND2 CTTNBP2 CUL3 CUL7 DDX3X DEAF1 DHCR7 DIP2A DISC1 DLG1 DLG3 DLGAP1 DLGAP2 DMD DMPK DNMT1 DSCAM DSCAML1 EFR3A EHMT1 ELAVL3 EMSY EPB41 EPB41L3 ERBIN FBN1 FEZF2 FLRT3 FMR1 FOXP1 FOXP2 FOXP4 GABRG2 GATM GIGYF1 GNB4 GNG13 GPHN GRIA1 GRID2 GRIK1 GRIK2 GRIK3 GRIK5 GRIP1 H3-4 HDAC1 HDAC3 HDAC4 HDAC5 HEPACAM HEPN1 HGSNAT HMGN1 HMGN5 HOMER3 HOXA1 HSPA2 ICE2 ILF2 IRF2BPL KAT2B KAT6A KATNAL2 KATNB1 KCNA2 KCNJ10 KCNQ2 KCNQ3 KDM6B KIRREL2 KIRREL3 KLHL17 KMT2A KMT2C KMT2D KMT2E KMT5B LAMB1 LGI1 LMX1B LRTOMT MACROD2 MAGEL2 MANBA MAPK14 MDM2 MECOM MECP2 MED13L MFAP4 MKRN3 MTOR MYL7 NAA16 NAA35 NAA38 NAGLU NAV1 NCKAP1 NCOA2 NF1 NFASC NHS NINL NIPBL NLGN1 NLGN2 NLGN4X NPAP1 NRCAM NRXN1 NRXN2 NSD1 NUAK1 NXPH1 OPHN1 OR52M1 OXTR PAX5 PCDH19 PCSK4 PDZD7 PHF2 PICK1 PIK3CA PIK3R2 PLCB1 PLOD2 PLOD3 PLXNA4 POGZ PPP1R12A PPP1R16B PPP1R27 PPP2CB PPP2R1B PPP2R5A PPP2R5D PRDM16 PREX1 PRICKLE2 PRIMA1 PRKACA PRKACB PRKACG PRKCB PRKD1 PRKX PTEN PTK7 PTPN11 PTPRG PYHIN1 QDPR RAI1 RANBP17 RAP1A RASGRP1 RASGRP2 RASGRP3 RBBP5 RBPMS2 RELN RNF2 RPS6KA3 RTF1 SCN1A SCN2A SEMA5A SETBP1 SETD1A SETD2 SETDB1 SH3BGR SH3BGRL SHANK1 SHANK2 SHARPIN SLC1A2 SLC6A1 SLC6A3 SLC7A3 SLC9A6 SMARCA2 SMARCB1 SMARCD2 SNX14 SP4 SPTAN1 SPTB SPTBN5 SRC SSRP1 STAG2 STAG3 STRIP1 SUPT16H SYNE1 SYNGAP1 SYT13 TAC4 TANC1 TANC2 TCF7L2 TERF2 TLX2 TLX3 TMOD2 TNRC6B TP53 TRIO TRIP12 TRPC6 TSC1 TSC2 UPF3B USP45 USP7 VPS13B WAC WDFY3 WDR5 ZBTB14 ZFR2 ZHX1 ZMYND11 ZMYND19 ZNF219 ZNF669
